Source: Rummagene, which extracts columns of genes from supplementary tables. Genes are given as human symbols even where the study used another organism, and not in the table's order.

Genes (7): CCL19, CXCL10, CXCL11, CXCL9, IL1RN, TNFRSF8, TNFSF12
Column: 12885_2025_Article_15467.nxml-Table_3-Mediators; 12885_2025_15467_MOESM1_ESM.docx-0-Mediators

Paper: PMC12831408
